Paper: PMC7378217
Gene lists read by software from the paper's tables and supplementary files (Rummagene). Names were converted to human gene symbols, whatever the organism studied; row order is not kept.

Column: 41598_2020_69451_MOESM1_ESM.xlsx-Intrinsic_and_acquired_sex_diff-ENSEMBL
Caption: as exemplified by the differential skewing of p-values in the groups of twins (Fig. **2**)  Supplementary Data File
Genes (465): ABAT ABCB1 ABCB9 ABCG2 ACO1 ACOT7 ACOX2 ACSL1 ADCY3 ADORA2A AGBL5 AHNAK AKT3 ALAD ALDOC ANKRD28 ANO10 ANXA6 APBA2 ARF3 ARFIP1 ARHGEF10L ARHGEF6 ARL15 ARSD ASAP3 ATP2B1 ATP2B4 ATP5F1E ATP5PO AZI2 B4GALT4 BCAS4 BCKDHA BCKDHB BCL2A1 BLVRA BNC2 BNIP2 BNIP3L BTG1 BTRC C11orf24 C12orf43 CACFD1 CALCRL CALD1 CAPN10 CAPRIN2 CARMIL1 CASK CASKIN2 CCDC28B CCDC69 CCDC90B CCDC91 CCNA1 CCNG1 CDC5L CDCP1 CDK16 CELSR2 CEP57 CEP68 CEP97 CERT1 CHERP CHMP3 CHST11 CHST2 CLIP4 CLNS1A CLTB CLUH CNOT6 COL4A6 COL6A1 COMMD8 COPS5 COPS8 COX7C CPA3 CRIP1 CRIPT CRISPLD2 CSDE1 CSRP2 CTNNAL1 CYB561D2 CYB5A CYBRD1 CYRIA DARS1 DCN DCP2 DCUN1D4 DDRGK1 DDX24 DDX3Y DEAF1 DEPP1 DGCR6L DHX34 DIP2C DIXDC1 DKK1 DMWD DNAAF11 DNAJB4 DNAJC15 DOK5 DOT1L DUSP1 DUSP10 DUSP11 EAPP EFNA1 EGFR EHMT2 EIF1AY EIF3E EIF3H EIF4G1 EML1 ENY2 EPB41L3 ERBB2 ERG28 ESPL1 EXOC1 EXT2 FABP4 FABP5 FAM149B1 FAM171A1 FANCA FARP1 FASTKD4 FBXO34 FLT3LG FNTA FRG1 FUT8 FZD5 GABBR2 GAL GCA GCN1 GDF5 GFPT2 GIPC2 GLA GLDC GM2A GMEB2 GOLGA8A GOLGA8N GOLM1 GOLPH3L GRB10 GTF2A1 GTF2H2 GTF2H3 GTF3C1 GUCY1B1 GYS1 HK1 HLA-DMA HMGN5 HSD17B11 HSD17B14 HSD17B8 HTATIP2 HTRA2 ICA1 ID3 IDH3A IFI35 IFT46 IL33R IL3RA IMPACT ITPK1 ITPR2 JCAD KAT7 KCNS3 KCTD12 KDM5C KDM5D KDM6A KIF13A KLF9 KLHL22 KRAS LAGE3 LAMTOR5 LARGE1 LDLRAP1 LEPR LETM1 LGALS8 LIMS1 LPIN2 LRP3 LRRC41 LRRK1 LY75 LYRM2 LYSMD4 LZTFL1 MACF1 MAGEF1 MAN2A2 MAP4 MAPK8IP1 MARS1 MAST4 MATR3 MBD4 MBNL1 MBP MCM3AP MDK MED21 MED4 METTL3 MLEC MLLT11 MMADHC MREG MRPL48 MRTFA MT1X MT2A MTARC2 MTMR2 MTRR MVB12B MXI1 MYOF MZT2B N4BP2L2 NAA10 NAA60 NAP1L1 NBPF1 NCOA2 NCOR1 NDUFB1 NDUFB4 NDUFB5 NFIB NFKB2 NIPSNAP1 NIPSNAP2 NLRP1 NMRK1 NOL3 NOL6 NOP2 NOTCH2 NOTCH4 NOVA1 NPAS2 NPR2 NPRL2 NQO1 NQO2 NR3C2 NR5A2 NRG1 NRG2 NSF NSG1 NTAN1 NUDCD3 NUP210 OBSL1 OFD1 OSBPL3 OSBPL9 OXR1 PAPPA2 PAPSS1 PARVB PASK PBX1 PCDH1 PCGF1 PCM1 PDCD11 PDCD4 PDE4A PDE4C PDK3 PERP PIK3C2B PITRM1 PLCL1 PLD1 PLEKHG3 PLPP3 PLXNA1 PNPLA4 POLDIP3 POLM POLR2M PPIE PPP2R3C PPP3CA PPP6R2 PRDX2 PRKX PRR3 PSD3 PSPC1 PTEN PTPN12 PTPN22 PTPRJ PUDP PYCARD PYGL PYROXD1 RAB11FIP1 RAB36 RAB9A RAC2 RAI1 RASSF9 RBBP7 RBPJ RBPMS RDX RECK REEP2 RHBDL2 RHOF RIN2 RNF14 RO60 ROCK1 RPA3 RPAIN RPL30 RPL31 RPL35A RPS21 RPS27A RPS4X RPS4Y1 RPS6KA2 RREB1 RUFY1 RWDD2B S100A13 SALL2 SAMD4A SAV1 SCN8A SEC14L1 SEC24D SEC61A2 SEMA3A SEPTIN10 SET SETD4 SGCE SH3BGRL SHFL SIK3 SIPA1L3 SIX1 SKAP2 SLC11A2 SLC19A1 SLC22A5 SLC31A1 SLC35E1 SLC47A1 SLC7A8 SLC8B1 SMAD2 SMARCA5 SMC1A SMG6 SMURF2 SNRPE SNX7 SPCS1 SPG21 SRC SRP9 SSBP2 STAG2 STARD13 STC2 STMN1 STS SUB1 SUCLA2 SUOX SUPT20H SV2A TAF11 TAF7L TBC1D2 TBCCD1 TBCD TBL1X TBL2 TCEAL9 TDP2 TMEM258 TMEM47 TMEM63A TNFSF10 TOR1A TP53BP1 TPGS2 TRAF3IP2 TRPV2 TSC22D1 TSN TXLNG U2AF2 UAP1 UBA1 UBE2I UBQLN4 UBR4 UBXN1 UFSP2 ULBP2 UNC45A UPF3B UQCRB UROS USE1 USP9X USP9Y UST UTP25 UTY VASH1 VPS13D VPS41 VWA8 XYLT2 YBX3 YWHAB ZCCHC10 ZFAND5 ZFP36L2 ZFX ZFY ZMYM2 ZNF160 ZNF175 ZNF277 ZNF292 ZNF395 ZRSR2 ZSWIM8

Column: 41598_2020_69451_MOESM1_ESM.xlsx-Intrinsic_and_acquired_sex_diff-SYMBOL
Caption: as exemplified by the differential skewing of p-values in the groups of twins (Fig. **2**)  Supplementary Data File
Genes (463): ABAT ABCB1 ABCB9 ABCG2 ACO1 ACOT7 ACOX2 ACSL1 ADCY3 ADORA2A AGBL5 AHNAK AKT3 ALAD ALDOC ANKRD28 ANO10 ANXA6 APBA2 ARF3 ARFIP1 ARHGEF10L ARHGEF6 ARL15 ARSD ASAP3 ATP2B1 ATP2B4 ATP5F1E ATP5PO AZI2 B4GALT4 BCAS4 BCKDHA BCKDHB BCL2A1 BLVRA BNC2 BNIP2 BNIP3L BTG1 BTRC C11orf24 C12orf43 CACFD1 CALCRL CALD1 CAPN10 CAPRIN2 CARMIL1 CASK CASKIN2 CCDC28B CCDC69 CCDC90B CCDC91 CCNA1 CCNG1 CDC5L CDCP1 CDK16 CELSR2 CEP57 CEP68 CEP97 CERT1 CHERP CHMP3 CHST11 CHST2 CLIP4 CLNS1A CLTB CLUH CNOT6 COL4A6 COL6A1 COMMD8 COPS5 COPS8 COX7C CPA3 CRIP1 CRIPT CRISPLD2 CSDE1 CSRP2 CTNNAL1 CYB561D2 CYB5A CYBRD1 CYRIA DARS1 DCN DCP2 DCUN1D4 DDRGK1 DDX24 DDX3Y DEAF1 DEPP1 DGCR6L DHX34 DIP2C DIXDC1 DKK1 DMWD DNAAF11 DNAJB4 DNAJC15 DOK5 DOT1L DUSP1 DUSP10 DUSP11 EAPP EFNA1 EGFR EHMT2 EIF1AY EIF3E EIF3H EIF4G1 EML1 ENY2 EPB41L3 ERBB2 ERG28 ESPL1 EXOC1 EXT2 FABP4 FABP5 FAM149B1 FAM171A1 FANCA FARP1 FASTKD4 FBXO34 FLT3LG FNTA FRG1 FUT8 FZD5 GABBR2 GAL GCA GCN1 GDF5 GFPT2 GIPC2 GLA GLDC GM2A GMEB2 GOLGA8A GOLGA8N GOLM1 GOLPH3L GRB10 GTF2A1 GTF2H2 GTF2H3 GTF3C1 GUCY1B1 GYS1 HK1 HLA-DMA HMGN5 HSD17B11 HSD17B14 HSD17B8 HTATIP2 HTRA2 ICA1 ID3 IDH3A IFI35 IFT46 IL33R IL3RA IMPACT ITPK1 ITPR2 JCAD KAT7 KCNS3 KCTD12 KDM5C KDM5D KDM6A KIF13A KLF9 KLHL22 KRAS LAGE3 LAMTOR5 LARGE1 LDLRAP1 LEPR LETM1 LGALS8 LIMS1 LPIN2 LRP3 LRRC41 LRRK1 LY75 LYRM2 LYSMD4 LZTFL1 MACF1 MAGEF1 MAN2A2 MAP4 MAPK8IP1 MAST4 MATR3 MBD4 MBNL1 MBP MCM3AP MDK MED21 MED4 METTL3 MLEC MLLT11 MMADHC MREG MRPL48 MRTFA MT1X MT2A MTARC2 MTMR2 MTRR MVB12B MXI1 MYOF MZT2B N4BP2L2 NAA10 NAA60 NAP1L1 NBPF1 NCOA2 NCOR1 NDUFB1 NDUFB4 NDUFB5 NFIB NFKB2 NIPSNAP1 NIPSNAP2 NLRP1 NMRK1 NOL3 NOL6 NOP2 NOTCH2 NOTCH4 NOVA1 NPAS2 NPR2 NPRL2 NQO1 NQO2 NR3C2 NR5A2 NRG1 NRG2 NSF NSG1 NTAN1 NUDCD3 NUP210 OBSL1 OFD1 OSBPL3 OSBPL9 OXR1 PAPPA2 PAPSS1 PARVB PASK PBX1 PCDH1 PCGF1 PCM1 PDCD11 PDCD4 PDE4A PDE4C PDK3 PERP PIK3C2B PITRM1 PLCL1 PLD1 PLEKHG3 PLPP3 PLXNA1 PNPLA4 POLDIP3 POLM POLR2M PPIE PPP2R3C PPP3CA PPP6R2 PRDX2 PRKX PRR3 PSD3 PSPC1 PTEN PTPN12 PTPN22 PTPRJ PUDP PYCARD PYGL PYROXD1 RAB11FIP1 RAB36 RAB9A RAC2 RAI1 RASSF9 RBBP7 RBPJ RBPMS RDX RECK REEP2 RHBDL2 RHOF RIN2 RNF14 RO60 ROCK1 RPA3 RPAIN RPL30 RPL31 RPL35A RPS21 RPS27A RPS4X RPS4Y1 RPS6KA2 RREB1 RUFY1 RWDD2B S100A13 SALL2 SAMD4A SAV1 SCN8A SEC14L1 SEC24D SEC61A2 SEMA3A SET SETD4 SGCE SH3BGRL SHFL SIK3 SIPA1L3 SIX1 SKAP2 SLC11A2 SLC19A1 SLC22A5 SLC31A1 SLC35E1 SLC47A1 SLC7A8 SLC8B1 SMAD2 SMARCA5 SMC1A SMG6 SMURF2 SNRPE SNX7 SPCS1 SPG21 SRC SRP9 SSBP2 STAG2 STARD13 STC2 STMN1 STS SUB1 SUCLA2 SUOX SUPT20H SV2A TAF11 TAF7L TBC1D2 TBCCD1 TBCD TBL1X TBL2 TCEAL9 TDP2 TMEM258 TMEM47 TMEM63A TNFSF10 TOR1A TP53BP1 TPGS2 TRAF3IP2 TRPV2 TSC22D1 TSN TXLNG U2AF2 UAP1 UBA1 UBE2I UBQLN4 UBR4 UBXN1 UFSP2 ULBP2 UNC45A UPF3B UQCRB UROS USE1 USP9X USP9Y UST UTP25 UTY VASH1 VPS13D VPS41 VWA8 XYLT2 YBX3 YWHAB ZCCHC10 ZFAND5 ZFP36L2 ZFX ZFY ZMYM2 ZNF160 ZNF175 ZNF277 ZNF292 ZNF395 ZRSR2 ZSWIM8

Column: 41598_2020_69451_MOESM1_ESM.xlsx-Combined_sex_hormone_geneset-Estrogen_response_late
Caption: as exemplified by the differential skewing of p-values in the groups of twins (Fig. **2**)  Supplementary Data File
Genes (199): ABCA3 ABHD2 ACOX2 ADD3 AFF1 AGR2 ALDH3A2 ALDH3B1 AMFR ANXA9 AREG ARL3 ASCL1 ASS1 ATP2B4 BAG1 BATF BCL2 BLVRB BTG3 CA12 CA2 CACNA2D2 CALCR CAV1 CCN5 CCNA1 CCND1 CD44 CD9 CDC20 CDC6 CDH1 CELSR2 CHPT1 CHST8 CISH CKB CLIC3 COX6C CPE CXCL12 CXCL14 CYP26B1 CYP4F11 DCXR DHCR7 DHRS2 DLG5 DNAJC1 DNAJC12 DUSP2 DYNLT3 EEIG1 EGR3 ELOVL5 EMP2 ETFB FABP5 FARP1 FDFT1 FGFR3 FKBP4 FKBP5 FLNB FOS FOXC1 FRK GAL GALE GFUS GINS2 GJB3 GLA GPER1 HMGCS2 HOMER2 HPRT1 HR HSPA4L HSPB8 ID2 IDH2 IGFBP4 IGSF1 IL17RB IL6ST IMPA2 ISG20 ITPK1 JAK1 JAK2 KCNK5 KIF20A KLF4 KLK10 KLK11 KRT13 KRT19 LAMC2 LARGE1 LLGL2 LSR LTF MAPK13 MAPT MDK MEST METTL3 MICB MOCS2 MYB MYOF NAB2 NBL1 NCOR2 NHERF1 NMU NPY1R NRIP1 NXT1 OLFM1 OPN3 OVOL2 PAPSS2 PCP4 PDCD4 PDLIM3 PDZK1 PERP PGR PKP3 PLAAT3 PLAC1 PLK4 PLXNB1 PPIF PRKAR2B PRLR PRSS23 PTGER3 PTGES PTPN6 RAB31 RABEP1 RAPGEFL1 RBBP8 RET RNASEH2A RPS6KA2 S100A9 SCARB1 SCNN1A SCUBE2 SEMA3B SERPINA1 SERPINA3 SERPINA5 SFN SGK1 SIAH2 SLC16A1 SLC1A4 SLC22A5 SLC24A3 SLC26A2 SLC27A2 SLC29A1 SLC2A8 SLC7A5 SNX10 SORD SOX3 ST14 ST6GALNAC2 STIL SULT2B1 TFAP2C TFF1 TFF3 TFPI2 TH TIAM1 TJP3 TMPRSS3 TNNC1 TOB1 TOP2A TPBG TPD52L1 TPSAB1 TRIM29 TSPAN13 TST UGDH UNC13B WFS1 XBP1 XRCC3

Column: 41598_2020_69451_MOESM1_ESM.xlsx-Combined_sex_hormone_geneset-Estrogen_response_early
Caption: as exemplified by the differential skewing of p-values in the groups of twins (Fig. **2**)  Supplementary Data File
Genes (200): ABAT ABCA3 ABHD2 ABLIM1 ADCY1 ADCY9 ADD3 AFF1 AKAP1 ALDH3B1 AMFR ANXA9 AQP3 AR AREG ARL3 ASB13 B4GALT1 BAG1 BCL11B BCL2 BHLHE40 BLVRB CA12 CALB2 CALCR CANT1 CBFA2T3 CCN5 CCND1 CD44 CELSR1 CELSR2 CHPT1 CISH CLDN7 CLIC3 CXCL12 CYP26B1 DEPTOR DHCR7 DHRS2 DHRS3 DLC1 DYNLT3 EEIG1 EGR3 ELF1 ELF3 ELOVL2 ELOVL5 ENDOD1 ESRP2 FARP1 FASN FCMR FDFT1 FHL2 FKBP4 FKBP5 FLNB FOS FOXC1 FRK GAB2 GFRA1 GJA1 GLA GREB1 HES1 HR HSPB8 IGF1R IGFBP4 IL17RB IL6ST INHBB INPP5F ISG20L2 ITPK1 JAK2 KAZN KCNK15 KCNK5 KDM4B KLF10 KLF4 KLK10 KRT13 KRT15 KRT18 KRT19 KRT8 LAD1 LRIG1 MAPT MAST4 MED13L MED24 MICB MINDY1 MLPH MPPED2 MREG MSMB MUC1 MYB MYBBP1A MYBL1 MYC MYOF NADSYN1 NAV2 NBL1 NCOR2 NHERF1 NPY1R NRIP1 NXT1 OLFM1 OLFML3 OPN3 OVOL2 P2RY2 PAPSS2 PDLIM3 PDZK1 PEX11A PGR PLAAT3 PMAIP1 PODXL PPIF PRSS23 PTGES RAB17 RAB31 RAPGEFL1 RARA RASGRP1 RBBP8 REEP1 RET RETREG1 RHOBTB3 RHOD RPS6KA2 RRP12 SCARB1 SCNN1A SEC14L2 SEMA3B SFN SH3BP5 SIAH2 SLC16A1 SLC19A2 SLC1A1 SLC1A4 SLC22A5 SLC24A3 SLC26A2 SLC27A2 SLC2A1 SLC37A1 SLC39A6 SLC7A2 SLC7A5 SNX24 SOX3 STC2 SULT2B1 SVIL SYBU SYNGR1 SYT12 TBC1D30 TFAP2C TFF1 TFF3 TGIF2 TGM2 THSD4 TIAM1 TIPARP TJP3 TMEM164 TMPRSS3 TOB1 TPBG TPD52L1 TSKU TTC39A TUBB2B UGCG UNC119 WFS1 WWC1 XBP1 ZNF185

Column: 41598_2020_69451_MOESM1_ESM.xlsx-Combined_sex_hormone_geneset-Androgen_response
Caption: as exemplified by the differential skewing of p-values in the groups of twins (Fig. **2**)  Supplementary Data File
Genes (101): ABCC4 ABHD2 ACSL3 ACTN1 ADAMTS1 ADRM1 AKAP12 AKT1 ALDH1A3 ANKH APPBP2 ARID5B AZGP1 B2M B4GALT1 BMPR1B CAMKK2 CCND1 CCND3 CDC14B CDK6 CENPN DBI DHCR24 DNAJB9 ELK4 ELL2 ELOVL5 FADS1 FKBP5 GNAI3 GPD1L GSR GUCY1A1 H1-0 HERC3 HMGCR HMGCS1 HOMER2 HPGD HSD17B14 IDI1 INPP4B INSIG1 IQGAP2 ITGAV KLK2 KLK3 KRT19 KRT8 LIFR LMAN1 MAF MAK MAP7 MERTK MYL12A NCOA4 NDRG1 NGLY1 NKX3-1 PA2G4 PDLIM5 PGM3 PIAS1 PLPP1 PMEPA1 PTK2B PTPN21 RAB4A RPS6KA3 RRP12 SAT1 SCD SEC24D SELENOP SGK1 SLC26A2 SLC38A2 SMS SORD SPCS3 SPDEF SRF SRP19 STEAP4 STK39 TARP TMEM50A TMPRSS2 TNFAIP8 TPD52 TSC22D1 UAP1 UBE2I UBE2J1 VAPA XRCC5 XRCC6 ZBTB10 ZMIZ1

Column: 41598_2020_69451_MOESM1_ESM.xlsx-Combined_sex_hormone_geneset-Progestin_responders
Caption: as exemplified by the differential skewing of p-values in the groups of twins (Fig. **2**)  Supplementary Data File
Genes (36): ABCC5 AR ATF3 BCAR1 BCAS2 BCCIP BNIP3 CCN1 CCND1 CDKN1C CEBPD DNAH1 DUSP1 ECI2 EGF GADD45A GM2A GRB2 H1-10 HDAC9 HMGB3 IL6ST ITGA2 JUN KAT2B MAP3K3 MAP4K5 NME2 POLR2K RASL10B RPS6KA1 SAP30 SOS1 TGFA TP53BP2 UCHL5

Column: 41598_2020_69451_MOESM1_ESM.xlsx-IPA_upstream_output-Upstream_Regulator
Caption: as exemplified by the differential skewing of p-values in the groups of twins (Fig. **2**)  Supplementary Data File
Genes (631): ABCC4 ABL1 ACOX1 ACSL5 ACTG1 ACVRL1 ADAM12 ADAMTS13 ADCY5 ADCYAP1 ADORA2A ADRA1A ADRA1D AGT AHI1 AHR AIMP2 AKT1 ALOX15B ANG ANGPT1 ANGPT2 ANXA6 APC APEX1 APH1A APLN APLP2 APP AR ARHGAP1 ARID2 ARNT ARNT2 ASCL1 ATF2 ATF4 ATG7 ATIC ATN1 BACH2 BCL6 BCL6B BDNF BMI1 BMP2 BMP4 BOK BRCA1 BRD2 BRPF1 BTK BUB3 C1QTNF6 CA4 CALCA CALCR CAMK2N2 CAPN2 CASP3 CAV1 CBX1 CBX5 CCK CCNA1 CCND1 CCND2 CCNL2 CD2 CD24 CD28 CD38 CD3E CD40 CD40LG CD44 CD82 CDCA2 CDH1 CDK12 CDK6 CDKN2A CEACAM1 CEBPA CEBPB CEBPE CELF2 CHD4 CHD7 CHEK2 CHI3L1 CLDN7 CLEC11A CLEC4G CLOCK CLU CNR1 COL18A1 COPS5 COX4I1 CPEB3 CREB1 CREBBP CRP CRTC1 CSF1 CSF2 CSF3 CSNK2A1 CST5 CSTB CTBP2 CTLA4 CTNNB1 CTR9 CTSG CTSL CUL1 CUL4B CXCL12 CXCR4 CYP11B2 CYP1A2 CYP1B1 CYP27B1 CYP2C9 DAXX DCN DECR1 DGCR8 DHX9 DICER1 DLX5 DMD DNAJA3 DNMT1 DNMT3B DOT1L DSPP DUSP4 E2F1 E2F3 E2F5 EBI3 EDN1 EDN3 EFNA2 EFNA3 EFNB2 EGF EGFR EGR2 EHF EIF3M EIF4E EIF4G1 ELAVL1 ELF4 ELK1 EPHB4 EPO ERBB2 ERBB3 ERCC6 ERG ESR1 ESR2 ESRP1 ESRRA ETHE1 ETS1 EYA1 EZH2 F2 F2R FAAH FAF1 FANCC FAS FASLG FBXW7 FGF10 FGF2 FGF7 FGF8 FKBP1B FLI1 FLT1 FN1 FOLR1 FOS FOXA1 FOXC2 FOXK2 FOXL2 FOXN1 FOXO1 FOXO3 FOXP3 FSHB FTH1 FUBP1 FZD8 G0S2 GABBR2 GALR1 GAS1 GAS7 GATA1 GCLC GDNF GH1 GJA1 GJB1 GMNN GNA14 GNAQ GNL2 GNL3 GNRH2 GPC1 GRIA2 GRK5 GRP GSK3B GUCY2D GUCY2F H2AX H3C14 HDAC1 HDAC3 HELLS HES1 HEY1 HGF HIF1A HINT1 HIPK2 HLX HMOX1 HNF4A HNRNPA2B1 HOXA10 HOXA11 HOXA2 HOXA3 HOXA9 HOXB4 HOXB9 HOXC13 HOXC6 HOXD3 HRAS HSP90B1 HSPA5 HSPB1 HTT ID2 ID3 IFNA2 IFNG IGF1 IGF2 IGF2BP3 IGFBP2 IKBKB IKBKG IL10RA IL13 IL15 IL15RA IL17A IL1A IL1B IL2 IL27 IL3 IL33 IL4 IL5 IL6 IL9R ILK ING1 INHA INSR IPMK IRAK1BP1 IRF2 IRF4 IRF9 ISL1 ITGA5 ITGA6 ITGAV ITGB1 ITGB3 JUN JUND KAT2B KCNE3 KCTD11 KDM5A KDM5B KIT KITLG KLF10 KLF13 KLF2 KLF3 KLF4 KLF5 KLF7 KMT5B KRAS KRIT1 KRT10 LARP1 LEF1 LEP LIN28B LIPE LMCD1 LMNA LMNB1 LRIG1 MALT1 MAP1S MAP2K2 MAP2K3 MAP2K4 MAP3K11 MAP3K14 MAP3K3 MAP3K7 MAP4K4 MAPK1 MAPK7 MAPK9 MAPKAPK3 MAPT MBNL1 MBNL3 MDGA2 MDM2 MECOM MECP2 MEF2D MEIS1 MEOX1 MITF MKNK1 MMP1 MMP12 MMP2 MMP3 MMP9 MTDH MTF1 MTOR MYB MYBL2 MYC MYCBP2 MYCN MYD88 MYOD1 MYRF NAA10 NANOG NCAM1 NCOA3 NCOR1 NDFIP1 NDFIP2 NEUROG3 NF1 NFE2L2 NFIX NFKB1 NFKBIA NFYB NGFR NODAL NOG NOTCH2 NOTCH3 NPPA NR1H2 NR1H3 NR3C1 NR3C2 NRAS NRF1 NRG1 NUCLEOLIN NXF1 OGA OMA1 ONECUT1 OSGIN1 OSM OSTF1 P4HTM PAK4 PALS1 PARP14 PAX3 PAX5 PBX3 PCGF2 PDE3A PDGFRA PDIA3 PDLIM7 PDX1 PECAM1 PELP1 PGR PGRMC1 PHF1 PIM1 PITX2 PLCD4 PLCG2 PLIN5 PLP1 PML POFUT1 POLG POLR3G POU2F2 POU4F1 PPARD PPARG PPIG PPM1D PPP1R1B PPP2R2C PPP5C PRDM1 PRKAA1 PRKAG3 PRKCA PRKCD PRKCG PRKRA PRL PRMT1 PRNP PSEN1 PSEN2 PSMC3 PSMD10 PTBP1 PTEN PTF1A PTGER2 PTGER4 PTGS2 PTH PTHLH PTP4A2 PTP4A3 PTTG1 PURA RAB1B RAB7A RAC2 RAF1 RALB RAPGEF4 RASSF1 RB1 RBFOX1 RBFOX2 RBPJ RCE1 RCHY1 RECK RECQL4 RELA RET RETN RICTOR RNASE1 RNASE2 RND3 RNF34 RPL5 RPS11 RPS12 RPS15 RPS18 RPS5 RPS6KB1 RRP1B RTN4 RUNX1 RUNX2 RUNX3 RXRA RXRB RXRG S100A8 S100A9 SAFB2 SART1 SATB1 SCARB1 SCIN SDCBP SEMA3F SETD2 SFTPA1 SHOX SHOX2 SIM1 SIN3A SIRT1 SIRT6 SLC13A1 SLC22A2 SLC5A8 SMAD4 SMAD5 SMARCA4 SMARCB1 SMURF2 SNAI2 SNCAIP SOD1 SOX1 SOX11 SOX2 SOX3 SOX4 SOX6 SP1 SP3 SREBF1 SREBF2 SRF SRSF3 SRSF6 SST STAT1 STAT3 STAT4 STAT5A STAT6 STIP1 STK16 STUB1 SUZ12 SYVN1 TAF1 TARBP2 TASP1 TCF7L1 TCF7L2 TEAD4 TERF1 TERF2 TF TFAM TFAP2B TFAP2C TFAP4 TFDP1 TFE3 TFEB TFRC TGFB1 TGFB2 TGFBR2 TGM2 THRB TMEM119 TNF TNFRSF1B TNFRSF8 TNFSF13B TNK1 TOX TP53 TP63 TP73 TPPP2 TRAF3IP2 TRIB3 TRIM65 TRPS1 TSC2 TSC22D3 TTC7A TXN UCHL1 UCHL3 UCP1 UHRF2 UPF2 USP11 VCAM1 VCAN VCP VEGFA VHL VIP VNN1 WNT1 WNT3A WNT7B WSB1 WT1 WTAP WWOX XAF1 XPC YEATS4 YY1 YY2 ZBED1 ZBTB17 ZFPM1 ZFYVE9 ZGPAT ZIC1 ZNF106 ZNF217 ZNF652
